Paper: PMC7962393
Source: Rummagene, which extracts columns of genes from supplementary tables. Genes are given as human symbols even where the study used another organism, and not in the table's order.

Column: 13027_2021_Article_357.nxml--Gene
Caption: a personal computer. The net was firstly cut off by edge weight (more than 0.**1**)  Key Genes Involved in HBV Associated HCCCCNB1GINS1PRC1KIF20ANUSAP1NEK2BUB1B
Genes (7): BUB1B, CCNB1, GINS1, KIF20A, NEK2, NUSAP1, PRC1

Column: 13027_2021_357_MOESM2_ESM.docx-0-Gene
Caption: once every 3 months. The detailed information of the study population was provided in **supplementary files**  Additional file 2
Genes (27): ASPM, AURKA, AURKB, BUB1B, CCNA2, CCNB1, CCNF, CDC25C, CDCA3, CDK1, CENPE, CENPF, DEPDC1, GINS1, HMMR, KIF11, KIF20A, KIF23, KIF4A, MKI67, NDC80, NEK2, NUSAP1, PRC1, SMC4, TOP2A, ZWINT
